Paper: PMC11662859
Source: Rummagene, which extracts columns of genes from supplementary tables. Genes are given as human symbols even where the study used another organism, and not in the table's order.

Column: 13287_2024_4115_MOESM15_ESM.pdf-3-Unnamed_0
Genes (5): GDF3, NANOG, POU5F1, REXO1, SOX2

Column: 13287_2024_4115_MOESM15_ESM.pdf-3-Unnamed_2
Genes (5): KRT14, NES, NOG, PAX6, TP63

Column: 13287_2024_4115_MOESM15_ESM.pdf-3-Unnamed_4
Genes (5): DES, PECAM1, RUNX1, TAL1, TBXT
